Gene lists read by software from the paper's tables and supplementary files (Rummagene). Names were converted to human gene symbols, whatever the organism studied; row order is not kept.

Genes (236): ABHD3, ACAA2, ADCYAP1, ADNP2, AFG3L2, AKAIN1, ALPK2, ANKRD12, ANKRD29, ANKRD30B, ANKRD62, APCDD1, AQP4, ARHGAP28, ARK2C, ARK2N, ASXL3, ATP5F1A, ATP8B1, ATP9B, B4GALT6, BCL2, BOD1L2, C18orf21, C18orf32, C18orf54, CABLES1, CABYR, CBLN2, CCBE1, CCDC102B, CCDC68, CD226, CDH19, CDH2, CDH20, CDH7, CELF4, CEP192, CEP76, CETN1, CFAP53, CHMP1B, CHST9, CLUL1, CNDP1, CNDP2, COLEC12, CPLX4, CTDP1, CTIF, CXXC1, CYB5A, DCC, DOK6, DSC1, DSC2, DSC3, DSEL, DSG1, DSG2, DSG3, DSG4, DTNA, DYM, ELAC1, ELOA2, ELP2, EMILIN2, ENOSF1, EPB41L3, EPG5, ESCO1, FBXO15, FECH, FHOD3, GALNT1, GALR1, GAREM1, GATA6, GNAL, GREB1L, HAUS1, HDHD2, HMSD, HRH4, HSBP1L1, IER3IP1, IMPA2, IMPACT, INO80C, KATNAL2, KCNG2, KCTD1, KDSR, KIAA1328, KLHL14, L3MBTL4, LAMA1, LAMA3, LDLRAD4, LIPG, LMAN1, LOXHD1, LPIN2, MALT1, MAPRE2, MBD1, MBD2, MBP, MC2R, MC5R, ME2, MEP1B, METTL4, MEX3C, MIB1, MIMS1, MOCOS, MPPE1, MRO, MTCL1, MYL12A, MYL12B, MYO5B, MYOM1, NAPG, NARS1, NDC80, NDUFV2, NEDD4L, NFATC1, NOL4, NPC1, ONECUT2, OSBPL1A, PARD6G, PHLPP1, PIAS2, PIEZO2, PIGN, PIK3C3, PMAIP1, POLI, POTEC, PPP4R1, PRELID3A, PSMA8, PSTPIP2, PTGR3, PTPN2, PTPRM, RAB12, RAB27B, RAB31, RALBP1, RAX, RBBP8, RBFA, RIOK3, RMC1, RNF125, RNF138, RNF152, RNMT, ROCK1, RPL17, RPRD1A, RTTN, SALL3, SEC11C, SEH1L, SERPINB12, SERPINB2, SERPINB3, SERPINB5, SERPINB7, SERPINB8, SETBP1, SIGLEC15, SKA1, SKOR2, SLC14A1, SLC25A52, SLC35D4, SLC35G4, SLC39A6, SLC66A2, SMAD2, SMAD4, SMAD7, SMCHD1, SMIM21, SNRPD1, SOCS6, SPIRE1, SS18, ST8SIA3, ST8SIA5, STARD6, SYT4, TAF4B, TGIF1, THOC1, TIMM21, TMEM200C, TMX3, TNFRSF11A, TPGS2, TRAPPC8, TSHZ1, TTR, TUBB6, TWSG1, TXNDC2, TXNL1, TXNL4A, TYMS, USP14, VAPA, VPS4B, WDR7, YES1, ZBTB14, ZBTB7C, ZCCHC2, ZNF236, ZNF24, ZNF396, ZNF397, ZNF407, ZNF516, ZNF519, ZNF521, ZNF532, ZSCAN30
Column: DataSheet2.xlsx-qPCR-Name_D1; DataSheet2.xlsx-qPCR-Name_D3; DataSheet2.xlsx-qPCR-Name_D5; DataSheet2.xlsx-qPCR-Name_allD; DataSheet2.xlsx-qPCR-Name_D1_1
Caption: Click here for additional data file

Paper: PMC9760921
